Source: Rummagene, which extracts columns of genes from supplementary tables. Genes are given as human symbols even where the study used another organism, and not in the table's order.

Genes (916): AASDHPPT, AASS, ABRA, ACAD8, ACBD3, ACBD5, ACE2, ACHE, ACO1, ACP4, ACSL1, ACSL5, ACSL6, ACTB, ACTG1, ACTN1, ACTN2, ACTN4, ACY1, ADAMTSL2, ADCY9, ADCYAP1R1, ADD2, ADD3, ADI1, ADK, ADRA1A, ADRA1D, AGA, AGR2, AHCY, AHCYL2, AK1, ALDH1L1, ALDH3A1, ALDH3A2, ALDH8A1, ALDOA, ALDOB, ALDOC, ALK, ANGPTL3, ANGPTL4, ANK2, ANK3, ANKFY1, AP1M1, AP1M2, APBA1, APBA2, APBA3, AQP10, AQP3, AQP7, AQP9, ARF1, ARFIP1, ARFIP2, ARG1, ARG2, ARHGAP6, ARHGEF11, ARHGEF12, ARHGEF15, ARHGEF26, ARID1A, ARID1B, ARID3A, ARID3B, ARL3, ARRB2, ARRDC3, ARSD, ATP2A1, ATP2A2, ATP2B1, ATP2B4, ATP5F1C, ATP6V0B, ATP6V0C, ATP6V0D1, ATP6V1B2, ATP6V1C1, ATP6V1E1, AVP, AWAT1, BAIAP3, BCAT2, BCHE, BCL3, BPHL, BRSK1, BRSK2, CA1, CA13, CA2, CA3, CA5A, CA8, CACNA1A, CACNA1B, CACNA1D, CACNA1E, CACNA1F, CACNA1G, CACNA1H, CACNA1I, CACNA2D1, CACNA2D2, CACNA2D3, CACNA2D4, CACNB1, CACNB2, CACNB3, CACNB4, CADPS2, CAMK1D, CAMK1G, CAMKK2, CANT1, CAPG, CAPS, CASQ2, CAT, CBS, CCKAR, CCKBR, CCNB2, CCNB3, CCNG1, CD53, CDA, CDK14, CDK16, CDK5, CDK5R1, CDK5R2, CDKN2C, CDKN2D, CDO1, CDS1, CDS2, CELF3, CELF4, CELF5, CELF6, CELSR1, CELSR2, CELSR3, CEPT1, CFP, CHD3, CHD5, CHD6, CHD7, CHD8, CHKA, CHPT1, CKB, CKLF, CKM, CKMT1B, CKMT2, CLASP2, CLCNKB, CLK1, CLK2, CLK3, CLSTN1, CLSTN2, CLSTN3, CMPK1, CMTM5, CNTNAP1, CNTNAP2, CNTNAP3, CNTNAP4, COL15A1, COL4A2, COL4A4, COL4A6, CORO1A, CPB1, CPB2, CPD, CPE, CPLX1, CPNE4, CPNE6, CPNE7, CPNE8, CPZ, CRABP1, CRABP2, CRHR1, CRHR2, CRYAA, CRYAB, CSRP1, CSRP2, CSRP3, CTH, CTNNA3, CTSA, CTSD, CTSZ, CYB561, CYP2A13, CYP2A7, CYP2B6, CYP2C18, CYP2C19, CYP2C8, CYP2C9, CYP2D6, CYP2E1, CYP2F1, CYP2J2, CYP2R1, CYP2U1, DBH, DBI, DDAH1, DDAH2, DDT, DGAT2, DGKI, DGKZ, DHRS2, DIRAS1, DIRAS2, DIRAS3, DNAJB11, DNM1, DNM2, DOC2A, DPYD, DRD1, DRD2, DRD3, DRD4, DRD5, DTNA, DTNB, DUSP14, DUSP18, ECEL1, EGFR, EHF, EN1, EN2, EPHX1, ERBB3, ERBB4, ERP44, FABP2, FABP3, FABP4, FABP5, FADS1, FADS2, FADS3, FAH, FAIM2, FBP1, FERMT3, FEZ1, FLCN, FMO1, FMO3, FMO4, FMO5, FRMPD1, FRZB, FTH1, FTL, FTMT, FUCA1, GAA, GABARAP, GABARAPL1, GABBR1, GABBR2, GABRA1, GABRA3, GABRA5, GABRE, GABRG2, GABRG3, GAD1, GAD2, GALE, GANAB, GANC, GAPDH, GCAT, GCHFR, GCSH, GDE1, GGA1, GGA2, GGA3, GGT1, GHRHR, GK, GK2, GLIPR2, GLP1R, GLP2R, GLUL, GNB5, GNRHR, GOPC, GPR101, GPR156, GPR158, GPRC5B, GPRC5C, GPSM2, GREM1, GRIA1, GRIA2, GRIA3, GRIA4, GRIK2, GRIK3, GRM1, GRM5, GSN, GSTA3, GSTA4, GSTO1, GSTZ1, HAAO, HADH, HAL, HDAC4, HDAC5, HDAC9, HEATR5B, HGD, HLCS, HMGN5, HPD, HPGDS, HSD17B4, HSDL2, HSPB1, HSPB2, HSPB3, HSPB8, HTR1A, HTR1B, HTR1D, HTR1E, HTR3A, HTR3B, HTR3C, HTR3E, HTR5A, HTR7, ICA1, IDH1, ILK, INHBE, INPP5D, INPP5E, INPPL1, IREB2, IRF2BPL, ITGA2B, ITGA5, ITGAV, ITGB1, ITGB4, ITGB5, ITGB6, ITGB7, ITPR1, ITPR2, ITPR3, ITSN1, ITSN2, JUP, KALRN, KCNA1, KCNA2, KCNA3, KCNA5, KCNA6, KCNC4, KCND1, KCND2, KCND3, KCNF1, KCNH1, KCNH2, KCNH5, KCNIP1, KCNIP3, KCNIP4, KCNJ13, KCNJ14, KCNJ15, KCNJ16, KCNJ2, KCNJ3, KCNJ4, KCNJ6, KCNJ8, KCNJ9, KCNK1, KCNK6, KCNK7, KCNMA1, KCNN1, KCNN2, KCNN3, KCNT1, KIAA0930, KIF13A, KIF13B, KIF17, KIF1A, KIF1B, KIF3C, KIRREL1, KIRREL2, KIRREL3, KLF15, KYNU, LAMA1, LAMA2, LAMA3, LAMA4, LAMA5, LAMB1, LAMB2, LAMC1, LAMC2, LAMC3, LASP1, LCAT, LDHA, LDHB, LDHD, LGALS13, LGALS3, LGALS4, LGALS7, LHX1, LHX5, LIMS1, LITAF, LLGL1, LMCD1, LMNA, LMNB1, LMNB2, LMOD1, LMX1B, LNX1, LTA4H, LTK, LUC7L3, MADD, MAFB, MAFG, MAFK, MAN2B1, MAP2, MAP2K7, MAP4, MAPK10, MAPK11, MAPK13, MAPK14, MAPK8, MAPK8IP1, MAPK8IP2, MAPKAPK2, MAPKAPK3, MAPKAPK5, MAPT, MAT1A, MAT2A, MAX, MBNL1, MBNL2, MBNL3, MCF2, MCF2L, MCF2L2, MED15, MEGF10, MEGF11, MEGF6, MEP1A, MEP1B, MGAM, MKNK1, MKNK2, MLX, MMP21, MOCS1, MOGAT3, MOXD1, MPDZ, MPI, MPPED1, MPPED2, MRAS, MRPL12, MTHFD1, MTHFD1L, MTHFR, MTHFS, MTMR6, MTMR7, MTR, MYH1, MYH2, MYH7, MYH8, MYL2, MYL7, MYRF, MYT1, MYT1L, NAPSA, NDFIP1, NDFIP2, NDRG2, NDRG3, NDRG4, NDUFA8, NEB, NEBL, NEK6, NEK7, NKX6-2, NLGN1, NLGN2, NLGN3, NLGN4X, NLGN4Y, NOS1AP, NPC2, NPDC1, NPY, NRXN1, NRXN2, NRXN3, NSF, NTN1, NTN3, NTRK1, NTRK2, NTRK3, OAT, OBSCN, ODC1, ONECUT2, OPN3, OPN4, OPN5, PAM, PARVA, PARVB, PARVG, PATJ, PCBD1, PCSK2, PDE1A, PDE1B, PDE1C, PDE6D, PDE8A, PDE8B, PDGFB, PDIA3, PDK1, PDK2, PDK4, PEAR1, PEBP1, PELI3, PGD, PGF, PHGDH, PHYH, PICALM, PICK1, PIP4K2A, PIP4K2B, PIP5KL1, PITPNM1, PITPNM2, PITPNM3, PITX1, PITX2, PITX3, PKIB, PKIG, PLA2G2A, PLCE1, PLCG2, PLCL2, PLEKHH1, PLOD1, PLOD2, PLOD3, PLSCR4, PLXNB2, PLXNB3, PLXNC1, PLXND1, PNP, PNPLA4, PON1, PON2, PON3, POR, PPFIA1, PPFIA2, PPFIA3, PPFIA4, PPIF, PPP1R3C, PPP1R3D, PPP3CA, PPP3CC, PPP3R1, PRDX1, PRDX2, PRDX3, PRDX4, PRICKLE1, PRICKLE2, PRICKLE3, PRKACB, PRKCG, PRKG1, PRKX, PROP1, PRR4, PSAP, PTBP1, PTGR1, PTGR2, PTH1R, PTH2R, PTPRD, PTPRF, PTPRG, PTPRN, PTPRN2, PTPRS, PTPRZ1, QDPR, RAB11B, RAB1A, RAB1B, RAB26, RAB27A, RAB27B, RAB3A, RAB3B, RAB3C, RAB3D, RAB3IP, RAPSN, RASD1, RASGRP1, RASGRP2, RASGRP3, RBFOX1, RBFOX2, RBP1, RBP2, RBP7, REG1A, REG1B, REG3A, REG4, REM1, REN, RFX1, RFX3, RGS11, RGS19, RGS20, RGS6, RGS7, RGS9, RHBG, RHCE, RHCG, RHD, RHOU, RIDA, RILP, RIMBP2, RIMBP3, RMDN3, RNF150, RNPEP, ROBO1, ROBO2, ROR2, RPH3A, RPIA, RPS6KA1, RPS6KA2, RPS6KA6, RSU1, SALL1, SALL2, SALL3, SBF1, SBF2, SCARF1, SCD, SCD5, SCG5, SCIN, SCNN1D, SCTR, SEC14L1, SEC14L2, SEC14L3, SEC14L4, SELENBP1, SELENOI, SEMA3A, SEMA3B, SEMA3E, SEMA3G, SEMA4A, SEMA4D, SGCB, SGCD, SGCZ, SGSM1, SGSM2, SGSM3, SH3BGRL, SH3BGRL2, SH3BGRL3, SH3BP5L, SH3GL1, SH3GL2, SH3GL3, SH3GLB1, SH3GLB2, SHH, SI, SIPA1, SIPA1L1, SIPA1L3, SLC12A4, SLC12A5, SLC12A6, SLC12A7, SLC13A3, SLC13A5, SLC17A6, SLC17A7, SLC17A8, SLC18A2, SLC18A3, SLC19A1, SLC19A2, SLC19A3, SLC24A3, SLC24A4, SLC25A1, SLC25A10, SLC25A47, SLC2A1, SLC2A3, SLC2A4, SLC2A5, SLC2A7, SLC2A9, SLC31A1, SLC31A2, SLC35A1, SLC35A3, SLC50A1, SLC5A7, SLC9A2, SLC9A3, SMARCA1, SMARCA2, SNAP23, SNAP25, SNAP91, SNTA1, SNTB1, SNTB2, SNTG1, SOD1, SORD, SOX12, SOX15, SOX2, SPARC, SPARCL1, SPOCK1, SPTAN1, SPTBN1, SPTBN2, SPTBN4, SPTBN5, ST18, STAT3, STON2, STX1A, STXBP1, STXBP2, STXBP5L, SYN2, SYN3, SYNGR1, SYNGR2, SYNGR3, SYNJ2, SYT1, SYT11, SYT4, SYT5, SYT7, TALDO1, TAT, TBC1D2B, TBCA, TBX3, TDO2, TES, TESC, TFPI2, TGFB2, TIMP1, TIMP2, TIMP3, TIMP4, TINAGL1, TLN1, TLN2, TMEM132A, TMEM132B, TMEM132D, TMOD4, TNNC2, TNNI2, TNNI3, TNNT1, TNNT2, TNNT3, TPM1, TPM2, TPM3, TPM4, TRIO, TRMT9B, TRPC1, TRPC4, TRPC5, TSC22D3, TSPAN4, TSPAN7, TSPOAP1, TTN, TTR, TXN, TXNIP, UBE2K, UBE2O, UBL3, UCHL1, UCHL3, UGP2, UGT1A6, UGT2A1, UGT2B10, UGT2B11, UGT2B15, UGT2B17, UGT2B28, UGT2B4, UGT2B7, UMPS, UNC13A, UNC13B, UNC13D, UNC79, UPP2, UTS2R, UTY, VCL, VEGFA, VEGFB, VEGFC, VIL1, VIPR1, VIPR2, YPEL4, ZACN, ZEB2, ZFAND5, ZFAND6, ZFP36, ZMYND19, ZNF236, ZYG11B
Column: pgen.1007559.s020.xlsx-genes_in_each_comparison-human_symbol
Caption: regions and neuronal tissues, and worm muscle is similar to human muscle (Fig 2D, **S11 Table**)  Comparison of worms and human tissues.Human orthologs of genes in our tissue-enriched gene lists were compared with curated tissue-specific gene annotations from the Human Protein Reference Database for significant overlap (hypergeometric test). Significant overlapping tissues, genes from each overlapping category, and GO terms of worm orthologs from each overlapping category are provided.(XLSX)  Click here for additional data file

Paper: PMC6105014
